Gene lists read by software from the paper's tables and supplementary files (Rummagene). Names were converted to human gene symbols, whatever the organism studied; row order is not kept.

Genes (10): AAK1 DGKI EFNB3 EPHA5 GLT6D1 HCRTR2 NDST3 PACSIN1 SLC6A17 TMEM174
Column: 10519_2018_Article_9893.nxml--Unnamed_0
Caption: and mir137 the non-singleton variants make a substantial contribution but for psd, rbfox13 and rbfox**2**  Gene-wise results for the genes with highest gene-wise SLPs in all sets with set-wise SLP > 2.8FYNSLC6A17AAK1AFF3PTK2PREX2ARFGEF2VAMP2HERC1PACSIN1

Genes (10): AAK1 ADAMTSL1 AFF3 CCDC112 DGKI GMCL1 HPRT1 KLHL11 PLK4 SLC6A17
Column: 10519_2018_Article_9893.nxml--Unnamed_2

Genes (10): AGO3 DGKZ DNMT3A HERC1 KDM5C KLHL11 SLIT1 TFAP2A TIGD5 TMEM102
Column: 10519_2018_Article_9893.nxml--Unnamed_4

Genes (8): ANKRD11 DYNC1H1 GRIN2B KAT6A KCNH1 KCNQ3 KIF1A PACS1
Column: 10519_2018_Article_9893.nxml--Unnamed_6

Genes (10): ADAMTSL1 AGO3 C20orf96 CDC42BPB FOCAD HERC1 OR10Z1 RNF25 TMC4 VAMP2
Column: 10519_2018_Article_9893.nxml--Unnamed_8

Genes (10): ARFGEF2 CDC42BPB EPHB1 GRIN2B KCNH1 KCNQ3 MBD5 SETDB2 TMPRSS12 TNK2
Column: 10519_2018_Article_9893.nxml--Unnamed_10

Genes (10): AAK1 AFF3 ARFGEF2 FYN HERC1 PACSIN1 PREX2 PTK2 SLC6A17 VAMP2
Column: 10519_2018_Article_9893.nxml--Unnamed_12

Paper: PMC5934462
